Paper: PMC8054414
Gene lists read by software from the paper's tables and supplementary files (Rummagene). Names were converted to human gene symbols, whatever the organism studied; row order is not kept.

Column: 12882_2021_Article_2356.nxml--No
Caption: lncRNAs were identified based on their scores (degree score) in the multilayer network (Table **2**)  List of hub-DEGs, and topmost DEmiRs, TFs and lncRNAs in the constructed multilayer regulatory networkDEGsSTAT3JUNFOSDNMT1NOTCH1TGFB1E2F3CREB1XIAPSUMO1VIMETS1ABCB1COX6B1TERTCEBPBCRKTXNIPCCNE1FOXK1SNRPD1BAXTAOK1CRCPTBL1XR1HSP90AB1Klf4HNRNPA2B1
Genes (17): CACNA1H, SLC26A1, CLSTN1, NLGN2, SDHC, TMEM217, IFI27, SLC22A7, CARD16, NOTCH1, PRB3, SHANK1, TSC22D3, TPMT, CYP27A1, UQCRB, LRFN1

Column: 12882_2021_Article_2356.nxml--Type
Genes (27): CRCP, CREB1, FOXK1, NOTCH1, E2F3, TBL1XR1, CEBPB, COX6B1, VIM, ETS1, STAT3, JUN, DNMT1, TAOK1, HNRNPA2B1, XIAP, CCNE1, TGFB1, BAX, ABCB1, TXNIP, HSP90AB1, SUMO1, CRK, FOS, TERT, SNRPD1
